Gene lists read by software from the paper's tables and supplementary files (Rummagene). Names were converted to human gene symbols, whatever the organism studied; row order is not kept.

Genes (11): CD14, CD19, CD27, CD38, CD4, CD8A, CR2, MME, NCAM1, PECAM1, PTPRC
Column: Table1.docx-0-Antigen

Paper: PMC12682781
